Paper: PMC3266917
Gene lists read by software from the paper's tables and supplementary files (Rummagene). Names were converted to human gene symbols, whatever the organism studied; row order is not kept.

Column: pone.0030938.pdf-1-Unnamed_2
Genes (6): GRB2 RELA GIP MTF1 RASD1 MAEA

Column: pone.0030938.pdf-1-Unnamed_4
Genes (6): SUPT6H KEAP1 ADGRB2 NR2F6 SUMO1 DVL2
